Paper: PMC3850920
Gene lists read by software from the paper's tables and supplementary files (Rummagene). Names were converted to human gene symbols, whatever the organism studied; row order is not kept.

Column: pone.0079456.s013.docx-0-Gene
Caption: “RT2 qPCR Primer Assays”. The list of primers and catalog numbers is given in **Table S5**  “RT2 qPCR Primer Assay” probe catalog numbers. (DOCX)  Click here for additional data file
Genes (22): AQP5, KRT20, MUC1, SFTPC, PTHLH, KRT14, NKX2-1, TWIST1, MUC5AC, CHGA, KRT6A, SOX2, ADAMTS1, KRT5, SFTPD, CSTA, SCGB1A1, KRT7, TP63, TFPI2, WDR72, NAPSA
